Paper: PMC12691167
Gene lists read by software from the paper's tables and supplementary files (Rummagene). Names were converted to human gene symbols, whatever the organism studied; row order is not kept.

Column: cells-14-01855.nxml-Table_1-Gene_Name
Genes (16): TWIST2, ZEB1, COL1A1, GAPDH, FN1, PDGFB, ZEB2, CDH1, TWIST1, VEGFA, SNAI1, HGF, TNF, IL1B, SNAI2, PLAU
